Source: Rummagene, which extracts columns of genes from supplementary tables. Genes are given as human symbols even where the study used another organism, and not in the table's order.

Genes (6): ENPP2 HINT2 MARCHF5 MFN2 RIPK3 TMEM215
Column: ijmm-57-02-05705.nxml-Table_III-Protein

Paper: PMC12695156
